Paper: PMC5576905
Source: Rummagene, which extracts columns of genes from supplementary tables. Genes are given as human symbols even where the study used another organism, and not in the table's order.

Column: 2420.nxml--Unnamed_0
Caption: IFT-A and IFT-B, the latter of which can be subdivided into IFT-B1 and IFT-B2 (**Table 1**)  IFT-particle proteinsIFT-B2IFT172IFT80IFT57IFT54IFT38IFT20
Genes (6): WDR19, IFT140, WDR35, IFT122, IFT43, TTC21B

Column: 2420.nxml--IFT-B
Caption: IFT-A and IFT-B, the latter of which can be subdivided into IFT-B1 and IFT-B2 (**Table 1**)  IFT-particle proteinsIFT-B2IFT172IFT80IFT57IFT54IFT38IFT20
Genes (9): IFT81, IFT25, IFT27, IFT56, IFT88, IFT70B, IFT46, IFT22, IFT52

Column: 2420.nxml--Unnamed_2
Caption: IFT-A and IFT-B, the latter of which can be subdivided into IFT-B1 and IFT-B2 (**Table 1**)  IFT-particle proteinsIFT-B2IFT172IFT80IFT57IFT54IFT38IFT20
Genes (6): IFT57, IFT54, IFT80, IFT172, IFT20, IFT38
